Gene lists read by software from the paper's tables and supplementary files (Rummagene). Names were converted to human gene symbols, whatever the organism studied; row order is not kept.

Genes (16): CLU, ADD1, CTTN, F2, CASS4, TLN1, CD84, SEC22B, SEC31A, DMTN, CRACD, LCP2, FGA, CAPNS1, PTPN12, IRAG1
Column: 41598_2025_Article_32707.nxml-Table_2-GeneName

Genes (1319): KRT5, CHMP2A, TSC22D1, TDRD15, NMT1, SAA4, BORCS5, PARD3, PYM1, IL6ST, TRABD, EIF4H, RSU1, CAPZA2, KRT2, EML4, COL1A2, DOCK11, PTPRS, DOCK5, SF3B5, RRBP1, LPP, RIMOC1, TC2N, MYL1, ADM, FREM2, AARS1, RHEX, RNASEL, TRIQK, REPS2, UGGT1, PURA, CSNK1D, A2M, DYRK1A, EIF4G1, CALD1, PRKAB2, CSN2, CLIP1, CAMTA2, KPNA3, DHX29, CIRBP, LOX, AUP1, HNRNPK, MAP4K2, MAPK1IP1L, AHSA1, CPB2, PPP1R12A, SPEG, UFL1, AP2A1, EI24, BZW2, CYP3A4, MYO5A, RDX, PBDC1, EDF1, PIGR, ABLIM1, DDX3X, TRIM58, ALB, HS1BP3, ENSA, MYH2, CMAS, KIF3B, RTN3, MTCL2, PTK2, RUVBL2, EIF3L, F10, ADGRD1, GYPC, DLG1, ADISSP, CPN1, DNM1L, H1-3, CRTC2, PTPN6, VAMP8, GRAP, GNB2, GOLGB1, BANK1, COPB1, RIPK2, RPSA, PLIN3, RAB37, MBNL1, QSOX1, GGA3, PRKCB, PSMC4, NPR3, PFDN1, CEPT1, SRGN, BCL2L13, DAB2, F11R, UBE2J1, HSPB1, YARS1, CASP3, KIF13B, CORO1A, PICALM, SYNGAP1, H1-4, SZRD1, VAMP7, VSIR, OPHN1, SCARF1, NFE2, PAIP2, VWA5A, HP1BP3, GABARAP, MMP2, NUDC, UTRN, PDCD6IP, ATG4C, MLC1, ZFAND1, RASA1, UFD1, FABP3, ECM1, SH3PXD2A, APOA2, EMD, ARFGAP2, LASP1, IGF2, EIF3G, PLEKHO2, RPS28, FLOT2, ABLIM3, HDAC5, BASP1, ACAP2, DCD, BGLAP, FRMD6, MYH6, RABGAP1, CDC42SE2, LMAN2, SERPIND1, WDR44, BZW1, ADGRG2, VAMP2, MAPK3, ACSS2, MINDY2, SNX3, TNS1, FRYL, GLCCI1, WASF3, CSRP1, PARVB, FKBP3, BCAP31, DNM3, KPNB1, MFF, BTK, NRBP1, NFAT5, DNM1, SEPTIN2, MPP7, EPS15L1, WASF1, NHERF1, SEC23IP, PDGFB, WASHC2A, ITM2B, SMAP1, DBN1, TAGLN3, TRAF6, ACTR2, MGLL, GUCA2A, GYG1, UBR4, PLG, FABP5, RAB7A, INF2, C2CD2L, MYO1C, INPPL1, NAP1L4, AHCYL2, LRBA, CRKL, NACA, GCSAML, PSTPIP2, WBP2, STAT6, MAP1B, KRTDAP, DAP, LRRFIP2, ITPKB, PTPN12, MINDY1, APPL1, ARHGEF12, GIP, RPLP0, SEPTIN6, PPP1R21, HRNR, EIF4E, PSME1, ARHGDIA, IKBKB, DNAJC9, DYNC1LI1, ITSN2, CELF2, FYCO1, BTF3, CTU2, AP1G1, SNX30, PABPC1, HDGF, CD2AP, GYPA, PACS1, PLD4, PACSIN2, LALBA, TWF2, PPP3CA, FCER1G, CCDC91, TESK1, PUM2, S100A8, CAMK1, SMR3B, RGS19, STX17, RPS3, CRIP2, LRP1, MYOC, EFL1, LSP1, GCLM, PCSK1N, RHOC, GTF3C5, ESYT1, PIK3R6, EML3, IMPDH2, CEP131, EXOC2, MTM1, MCEMP1, REPS1, CRLF3, SMAD2, CAVIN2, CUL4A, FYN, USPL1, PSMD9, MNDA, DNAJB6, DMKN, MFAP5, SFT2D1, HSBP1, BET1L, TRIP6, CDC42SE1, CBX3, TEX264, APOC3, EFNA1, ADD1, ADAM10, G6PD, GTPBP2, ARFIP1, PTMA, BTN1A1, CDV3, NAPA, RPL24, MAPRE2, STEAP3, DGAT1, RANBP1, ITGB3, TSC22D4, ATG9A, MACF1, F9, ACTBL2, MS4A3, CCDC9, ATP6V0D1, DEFA1, ROCK2, NID1, PTPN1, TAOK1, KRT10, ARHGAP4, FRMD8, PIP4P2, OLFM4, GP1BB, PTPRN, TMEM263, CHGA, CARMIL1, TMCC2, RETREG3, EHD3, CASS4, NRGN, H2AC4, ADA2, ZZEF1, PTGIR, PKM, ASPH, HLA-A, FKBP15, OIT3, EPN1, KANK2, F13A1, ARHGDIB, DDX47, STIP1, MFSD6, CD226, XDH, CALU, NUDCD3, PDIA3, EPB41L3, FGD4, ESAM, TUBA4A, DAG1, UBXN6, HEXIM1, EIF2B4, HTT, CAPZB, IFI27, OSBP, DCTN1, ERBIN, CCS, TNS2, APOM, SH2D3C, PPP1R2, H1-0, ATP6V1D, PDLIM7, EIF5A, MLN, FHIP2A, SGTA, SUGT1, DDX19B, EIF3E, SERPINA7, BPIFA1, CHMP1A, MARS1, FARSA, FAF1, NUP214, INHBC, CCDC6, TTC32, GMPR, SYK, ACTC1, VGF, TACC1, KRT14, GNAI2, COL3A1, RASA3, MOB3A, ASCC2, PTK2B, HHIP, PNMA1, SULT1A1, ADGRG6, TBC1D22A, MCFD2, GSN, INPP4B, H2BC14, SERPINA1, UBXN4, EIF3J, STAMBP, GRAP2, ISOC1, AP3S1, GBF1, WDR36, PYGB, HK3, SFT2D2, SEPTIN9, LTBP1, KRT6A, DGKG, MAPKAPK3, TRPC4AP, HRG, HNRNPL, ARRB1, PLIN2, C1orf116, LIMD2, SKAP2, TNIK, REEP4, SPECC1, SCYL2, UBA6, PTPN4, OTUB1, IQGAP2, CTDSP1, SERPINF1, STIM1, EIF2S1, SLC2A1, STAT5A, DSP, CDSN, FAM114A2, PSMC6, TUBA8, PEA15, CKAP5, UBE2O, PDLIM1, GIT1, VIM, PFDN6, APOBR, CDS2, INS, PDCD2L, APLP2, EFNB1, SNX5, LCA5, CYP2A6, FHOD1, GPR68, IGFBP5, CCDC80, VMA21, RINL, SVIL, CHRDL1, TJP2, TMSB10, DOCK10, NMI, DBNL, RIPOR3, PRKAA1, ASPRV1, VTI1B, GSPT1, TCEA1, RMC1, WNK1, SMAD1, TGFB1I1, VASP, HUWE1, PLEK, TMPO, TDRP, ITIH1, TMSB15A, SLA2, SEC16A, AKTIP, FLG, FASN, BAG6, SAA1, ECRG4, JAK3, DCP1A, PLEC, STRN4, ASAP1, SEC22B, ATP6V1B2, STX18, SEC24D, LDHB, F2, CHMP4B, FAM234A, MESD, AP3D1, MINK1, TREML1, KALRN, PRKAB1, OSCAR, VCP, PSMD12, SERPINB10, EEF1B2, NNMT, SORT1, USO1, H1-2, PTPN23, CLINT1, MTSS1, PLCB2, NAPG, ARFGEF1, TSG101, LCP2, GSS, DDX19A, FGD3, MTDH, PTBP1, RGS10, HYOU1, STX12, TOR1AIP2, C1QA, IGF2BP2, APOA4, LIMA1, PAIP1, PRKAR1A, CYP4A11, AP2B1, ENPP2, LRCH4, GRIPAP1, MYLK, SF3B2, NCKIPSD, VPS13C, FAM107B, SERPINC1, EIF4EBP2, SPART, LYVE1, F8, TAF1, SNX29, AIP, CASP4, CTNNA2, DMTN, TUBB1, HDLBP, HSP90AB1, PDGFA, TBL1X, ATG3, STK10, ABRAXAS2, SRI, NIBAN1, TNNC2, P4HB, SNX2, PDAP1, MIER1, PPP1CB, RDH11, TRAFD1, PLCG2, IKBKG, SEC61A1, ARL6IP5, AP4M1, MYADM, ANXA11, CTSE, PPP1R14B, RPS12, CYP2E1, C12orf42, NHEJ1, CLTB, MAT2A, AVL9, TSC22D3, PPP1R9B, STON2, HPX, SLC39A7, MAP3K5, PMPCA, PROC, PDCL3, TLN1, RILP, TOM1L1, PTPN18, TGFBI, VPS13A, CTTN, IFITM1, H2BC12, H4C1, FLNA, APOC1, GGT5, CBL, GUCY1A1, MARK3, CRBN, TMOD3, UNC13D, PRRC2A, DCTN2, MTURN, AHSG, WAS, ADAMTSL4, GARS1, SHC1, PKN1, TCP1, HSPH1, AGT, CFB, STRN, VAMP5, RAB33A, GUCA2B, FBRSL1, TOM1L2, SLC16A3, GLRX3, RHBDD1, ACTN4, PPM1B, YIPF2, ARHGAP17, MAVS, SCAMP3, MAP4, EHD2, COPG1, GNPTG, TAB2, CHMP1B, SPN, VTA1, ALDOB, STAT3, FOXC1, OXSR1, H2BC17, SYTL4, EPB41L2, ARHGAP5, APOL1, LIMD1, GCN1, RPN2, ALDOA, UPF1, CLSTN1, PRG4, EIF3M, TMSB4X, AQP3, WIPF1, PSMD4, RAC2, AIDA, IFIT3, SLAIN2, PITHD1, GAMT, RELCH, MBP, CFL1, CLPTM1, DIAPH1, AKR1D1, HSP90B1, ZYX, BIN2, CTBP1, NEK7, C1R, TUBB, CSDE1, NUBP2, RARRES2, STK4, PRKCA, BLMH, RAB3GAP1, THBS1, PSMD8, PAK2, ABI1, KIF2A, SREBF2, VAMP3, CTNNB1, CNN1, MAT1A, UBAP2L, KIAA0513, BOLA2, CMIP, CORO1C, STATH, ITPRID2, MMP14, PPP6R1, PLXDC2, MYCT1, GAS2L1, HSPA5, UBASH3B, BPIFB1, MMRN1, RABEP2, LIMK1, ARHGAP1, VPS28, FKBP5, MYL6, ADCY6, ANPEP, VCL, PI16, PPID, EIF4G2, CTSG, NCK2, PPP1CA, RTN4, SUSD3, IRAK4, PPP6R3, RO60, SNCA, DEFA4, GORASP2, EPB41, CMTM5, TMED8, PAICS, RPL12, STAT2, COL18A1, RBM3, PRKAG1, EIF3H, GFPT1, PECAM1, HNRNPM, CEP170, SLC6A4, GAK, RICTOR, STXBP5, ATL3, CDC37, HP, TMED10, ATE1, KLC1, DOK2, SLC9A9, ST13, LARP1, MADD, C3, RGCC, RPS6KA3, MOB1B, NEDD9, MSN, ANKS1A, WDR13, LTBP2, RPL3, HARS1, RABEP1, TOMM34, APOF, ADD3, MAGED2, DLGAP4, MTMR12, KRT9, SCAMP1, ARG1, LSR, VAT1, FOLH1, VPS4A, FXYD3, BSDC1, SNX15, ENO1, PARP12, CAP1, IRAG1, PCNP, FBN1, TPM3, FERMT3, SERPINF2, RAN, BID, SPTBN1, ANGPTL2, PGRMC1, LAT, UPF2, CAPRIN1, EPS15, EIF2A, DMBT1, CD99L2, COL1A1, STX7, F5, DAAM1, TTR, PRKD2, COPB2, C6orf47, EIF5, TF, ITGB1, COL6A1, COPS5, MYLIP, HOOK3, STK39, TBC1D5, HSPA4, CORO1B, ABCF1, RAD23A, CAB39L, DSG3, PPBP, PIGT, PCM1, FLII, RAB14, HBA1, AP1B1, NSFL1C, DOK1, ITGA7, LMNA, HLA-E, STX11, USP8, AGTRAP, MYH9, EIF3B, SH3GLB1, DNM2, NEK9, TOM1, FN1, HBB, PGM2L1, GNB1, SPTAN1, PRKAR2B, TUBB4B, PDE3A, ARAP1, PPP2R5D, AGFG1, FGF23, MPP1, DARS1, CP, MEPE, ARHGAP18, RAP1GAP2, PTPRCAP, USP7, APOA1, HPS3, MARVELD1, TMBIM1, RIN3, ACTB, HBS1L, HCLS1, HPSE, MAP3K7, WDR97, JAK2, AHCYL1, STMN1, CCNY, PROSER2, PSMD2, IST1, TMEM63A, PROZ, PIP4K2A, BCLAF1, SNX12, ARHGAP45, TSNAX, ZNF367, NUMB, CCR4, ARHGEF2, ANK1, MPRIP, VPS26B, SNAP29, RABL6, TUBA1C, HLA-C, CDK2, CLDN5, MFGE8, GART, KPNA4, CHMP4A, PYGL, USP9X, FNBP1, NDUFC2, HLA-B, NECTIN2, APOC2, CYBB, VARS1, TMEM40, PDCD5, ERG, PITPNM2, ITSN1, CHMP2B, HNRNPC, TPM4, CXCL16, PURB, IRAG2, YIF1B, TTC1, FYB1, CRACD, MYO9B, GBP6, P2RX1, GKN1, SNX6, MGP, TAGLN2, VTN, SHANK3, PRDX1, PDE5A, RASGRP2, TPD52, DYNC1I2, WASF2, DENND2C, SPAG9, EIF3F, PPP1R18, LRRFIP1, RBM38, STK26, MAPRE1, HMCN2, PTMS, CLEC16A, NUCB2, ARHGAP21, BPI, OPTN, SDS, GSPT2, CCDC9B, APOE, RUFY1, TAPT1, SELENOP, RAB11FIP3, CALML5, SPTB, XYLT1, CNN2, MAP1S, TSC22D2, ARCN1, GET4, FABP1, TRIM25, MORF4L1, RPL6, MAP1A, SLC2A3, UBE2F, EVA1B, AHNAK, YKT6, PGLYRP2, RAB11A, BICD2, GTF2B, DNAJC19, CHMP5, ZC3HAV1, BCAS2, ZNF185, CNST, SF1, SESTD1, SEC23A, KNG1, SEC31A, MICAL1, EHBP1L1, ADRM1, UBFD1, SARS1, ANXA2, BCL2L1, TAOK3, MPIG6B, UBA5, HSPA8, PTTG1IP, PCSK6, LZIC, CTNND1, APRT, LFNG, SERPINA3, RTN1, GIPC3, ILK, HNRNPA1, DENND4C, KARS1, SAFB2, PRAP1, NECAP2, PRSS3, RAB34, PRKCQ, ACTN1, GALNT10, DSG1, NBEAL2, FAF2, FXYD2, STAM, C19orf33, CIAPIN1, ATP6V1G1, LSM12, ITGAM, EFHD2, GGA1, PIP5K1C, STUM, CLU, TRAM1, RELA, ARHGAP10, ATP6V1E1, PSMB2, PLCB3, FRMD3, PRDX6, SNAP23, FGG, ERC1, UBE3C, FKBP4, FAM177A1, TRIM33, SBDS, NFKB1, TMEM87B, PFKP, SP140L, CSNK1A1, TARS1, KTN1, ARPP19, SNRNP200, MFSD1, INPP5D, CLDN3, TPM2, FGA, NAP1L1, PPP1R12C, GAPVD1, TFG, PPP1R14A, LPL, LNPK, VCPIP1, EHBP1, PEAR1, SYNCRIP, F12, TTC7B, TPD52L2, EIF4G3, ARFGAP1, SMIM43, CD99, USP47, SLC9A1, NF1, EEF1A1, CDH1, EIF4EBP1, ORAI1, SMAD4, APOD, SF3B1, STOM, UBA7, SEPTIN5, TMBIM6, UBQLN1, CD84, NT5C2, FEM1B, SELL, LAMTOR1, PSMD14, MUCL1, PRKCD, C3orf85, RPAP3, PSMD11, PLEKHO1, PFKL, C1orf198, DOK3, CARHSP1, MYCBP2, INHBE, AAGAB, TBC1D10B, CLEC1B, PCBP2, GPSM3, KRT72, OSBPL8, RNF214, CHIA, KRT1, PEBP1, PGA4, RAP1GDS1, WASHC1, FLT1, UNC45A, PIP4P1, HDAC6, HLA-DOB, TNFRSF17, NEXN, PRRC1, STT3B, H1-5, PLXNB1, DDX3Y, CLTA, ATXN2L, SNTB1, STK38, PPP3CB, CAPNS1, TOLLIP, RNF213, ATP5F1A, ITIH4, HAMP, SLMAP, ACSL5, RIPK1, ASAP2, TPM1, CMPK1, MYO1G, TAGLN, TUBB6, SRC, CLIP2, EXOC5, TWF1, LDLRAP1, CAPZA1, RPS21, NSDHL, ESYT2, TDO2, TRAPPC12, DHX9, CDC42BPB, MAN1A1, RIC8A, DDX6, DENND3, FCGR2A, PNMT, CSF1, AVEN, DPYSL2, ARMC6, HGS, EIF4B, PRKCSH, POLR1A, TUBB2B, SDC1, KIF5B, ITGA2B, YIPF6, APP, LGALSL, AP3B1, COX6B1, MTCH1, RAD23B, SERPING1, JPT2, STRN3, C4A, SLK, PDLIM5, AMPD2, ITIH2, CAPN1, MMRN2, KIAA0319L, TIMP1, SAA2, SCAMP2, PCBP1, SMTN, ALYREF, LITAF, PSMB9, CMTM6, PKP2, SMIM1, GAPDH, SH3GLB2, FRMD4B, ITPR1, FGB, SAMD14, FXYD1, ARHGAP6, SLC6A19, CACYBP, CTDSPL, CLTC
Column: 41598_2025_32707_MOESM1_ESM.xlsx-Statistical_Analysis_Results-GeneName

Genes (332): KARS1, APLP2, DCD, SMTN, PIP4P2, ATG9A, RPL12, SERPINA3, SPTBN1, CAP1, DNM1L, SERPINF2, PTK2B, STON2, RGCC, F9, SVIL, ATP6V1E1, FLNA, TREML1, PDGFA, TSC22D1, BZW1, MGP, MTMR12, COPS5, APOE, CDV3, FGA, APOC2, GRIPAP1, PGRMC1, EFHD2, KRT9, ARHGAP6, CAPN1, TLN1, FBN1, CTTN, RAD23B, STK4, STK39, SNAP29, VCPIP1, F2, SLAIN2, NID1, A2M, STUM, BGLAP, LPP, CNN2, CLIP1, TMED8, MINDY1, RRBP1, CLDN5, EEF1B2, ABLIM1, FRMD6, NUCB2, TMEM40, CDC42BPB, HCLS1, PDLIM1, CD226, APOC3, RTN4, IQGAP2, SCAMP1, ARCN1, LMAN2, SCAMP3, ASAP2, PAICS, SNCA, TDRP, PDGFB, ITPKB, ITGB3, DOCK11, MAP1B, LDLRAP1, SNX12, PSMD4, FGB, IST1, NEXN, YARS1, MAPRE1, DBNL, RTN3, PLXDC2, SEC31A, EIF4EBP2, RIC8A, C1orf116, AGT, VAMP8, TAGLN2, MAPRE2, COL3A1, CAPNS1, SYNCRIP, GRAP2, DOK3, KRTDAP, HARS1, DAP, LAT, MAP4, UBXN4, GIP, RPSA, SPECC1, EIF2A, FERMT3, HSPA8, MMP14, FAM107B, ATE1, APP, PABPC1, SPTB, FXYD2, PTMS, EIF4B, PDE5A, APOL1, DSG3, PPP1R9B, CKAP5, CDSN, DMTN, PLEKHO2, SAA1, PPBP, PAIP1, SEPTIN2, SMAD2, APPL1, C4A, SEC22B, TBC1D10B, BIN2, CLINT1, PTK2, ESYT1, FHOD1, TUBB2B, VPS4A, ARFGEF1, PTPN12, ARHGAP18, MTSS1, ARAP1, DAB2, DBN1, PCBP1, ADD1, PCBP2, ZNF185, SYTL4, IGF2, ECRG4, FAM177A1, TMSB4X, AGTRAP, NCK2, EPN1, PRKAR2B, TRAF6, CUL4A, GSN, CRACD, STIM1, OIT3, SCAMP2, EIF4G1, INF2, WIPF1, HSPB1, PEAR1, PIK3R6, TGFB1I1, PLEC, ERBIN, PTTG1IP, EDF1, CLTB, NRGN, GPSM3, FLOT2, CMIP, VASP, LIMA1, CHMP1A, ZYX, TWF2, FXYD1, TUBA1C, ROCK2, CASS4, CSF1, MAVS, CALD1, MYCT1, WBP2, ESAM, MAGED2, TPM4, OXSR1, IRAK4, TNIK, FYB1, MYH9, TUBB4B, TFG, RPS28, CNST, LCP2, FKBP3, WDR44, SRC, NSFL1C, LGALSL, TUBB1, EPS15, STX7, PPP1R12C, PDLIM7, DPYSL2, ADM, PGLYRP2, TUBA4A, SCYL2, TPD52L2, GP1BB, PDLIM5, PACS1, TPM1, APOA2, SNAP23, C3, ACTB, CLDN3, ITGB1, ADISSP, CORO1C, UBE2O, PRKCQ, STAMBP, CARHSP1, RASGRP2, ITIH4, PDE3A, C19orf33, VCL, LTBP1, APOM, RAN, HNRNPL, ADGRG6, MSN, TTR, MPP1, EHD3, MMRN1, TPM2, DOK1, ESYT2, NT5C2, ADD3, AHSA1, F13A1, CDC37, ATL3, ALB, CTSG, TGFBI, SRGN, MADD, SERPINA1, MFF, PRKAB2, PARD3, TPM3, CYP4A11, FYN, EIF3J, LRBA, IRAG1, PLIN3, MYO1C, KIF5B, VIM, FCER1G, LRRFIP1, DCTN1, ENSA, APOA4, ALDOA, FAM234A, KIAA0513, SLC2A3, LASP1, EFNB1, VMA21, TC2N, CAVIN2, HBB, EPS15L1, PTGIR, QSOX1, CD84, PACSIN2, PPP1R14A, USP9X, VAMP5, EMD, STAM, DYRK1A, SYK, CD2AP, KALRN, SPN, UBR4, OTUB1, CLU, GIPC3, PPP1R2, FGG
Column: 41598_2025_32707_MOESM1_ESM.xlsx-Differentially_Expressed_Peptid-GeneName

Paper: PMC12748909
